Paper: PMC9470532
Source: Rummagene, which extracts columns of genes from supplementary tables. Genes are given as human symbols even where the study used another organism, and not in the table's order.

Column: 41588_2022_1147_MOESM4_ESM.xlsx-Table_S5_hipsci_cancermut_SNV-Unnamed_13
Caption: derived and mutations that have accumulated over the course of reprogramming, cell culture and passaging7,**1**  Supplementary Tables 1–14
Genes (114): ABL1, ACKR3, ACVR2A, ALK, AMER1, ANK1, APC, ARID2, ASXL1, ATP2B3, ATRX, AXIN1, BCLAF1, BCOR, BRAF, BRCA1, BRIP1, CACNA1D, CAMTA1, CASP9, CCNB1IP1, CNBD1, COL2A1, CREB3L2, CREBBP, CRTC1, CSMD3, CTNND2, CXCR4, DCC, DCTN1, DDR2, DNMT3A, EP300, EPHA3, EPHA7, ERBB3, ERBB4, EWSR1, EXT2, FAM135B, FAT1, FAT3, FAT4, FBLN2, FGFR2, FGFR4, FIP1L1, FLNA, FLT3, FOXP1, GATA3, GRIN2A, GRM3, IKZF1, KAT6A, KAT6B, KCNJ5, KDM5A, KDM5C, KIT, KMT2C, KMT2D, LATS2, LRP1B, MACC1, MAML2, MAP2K2, MAP3K13, MECOM, MED12, MSH2, MSH6, MTOR, MYH9, NCOR1, NCOR2, NF1, NOTCH2, PAX7, PLAG1, POLD1, POLE, POLQ, POU2AF1, PRDM16, PREX2, PTPN11, PTPRD, PTPRK, RAD21, RANBP2, RHOA, RNF43, ROS1, SALL4, SETD2, SETDB1, SGK1, SH2B3, SMARCA4, SMARCB1, SNX29, SUFU, TCF7L2, TP53, TP63, TPR, TRIM24, TRRAP, TSC1, TSC2, ZBTB16, ZFHX3

Column: 41588_2022_1147_MOESM4_ESM.xlsx-Table_S5_hipsci_cancermut_DSNV-Unnamed_13
Caption: derived and mutations that have accumulated over the course of reprogramming, cell culture and passaging7,**1**  Supplementary Tables 1–14
Genes (30): ACKR3, APC, BCOR, COL2A1, CTNND2, DCC, DNMT3A, ELK4, FANCD2, FAT4, FGFR1, FLT4, FOXR1, GRM3, HOXA13, KIAA1549, MSH2, MTOR, NTRK3, PDE4DIP, PPP2R1A, PTEN, RGS7, ROS1, SIX2, SND1, TOP1, UBR5, ZFHX3, ZNF521

Column: 41588_2022_1147_MOESM4_ESM.xlsx-Table_S5_hipsci_cancermut_Indel-Unnamed_5; 41588_2022_1147_MOESM4_ESM.xlsx-Table_S5_hipsci_cancermut_Indel-Unnamed_19
Caption: derived and mutations that have accumulated over the course of reprogramming, cell culture and passaging7,**1**  Supplementary Tables 1–14
Genes (29): ARHGEF12, ARID2, ARNT, ATR, ATRX, BAX, BCOR, COL1A1, COL3A1, CRNKL1, DNMT3A, EP300, FGFR1, KAT6B, KMT2D, LRIG3, MLLT6, NF1, PDE4DIP, PML, POLD1, PWWP2A, SETD2, SMC1A, TAL2, TOP1, TP53, USP6, ZNF521

Column: 41588_2022_1147_MOESM4_ESM.xlsx-Table_S5_hipsci_cancermut_Indel-Unnamed_20
Caption: derived and mutations that have accumulated over the course of reprogramming, cell culture and passaging7,**1**  Supplementary Tables 1–14
Genes (27): ARHGEF12, ARID2, ARNT, ATR, ATRX, BAX, BCOR, COL1A1, COL3A1, CRNKL1, DNMT3A, EP300, FGFR1, KAT6B, KMT2D, LRIG3, NF1, PDE4DIP, PML, POLD1, PWWP2A, SETD2, TAL2, TOP1, TP53, USP6, ZNF521

Column: 41588_2022_1147_MOESM4_ESM.xlsx-Table_S6_dNdScv_HipSci_fibrobla-Table_S6_dNdScv_analysis_of_HipSci_F-hiPSCs
Caption: derived and mutations that have accumulated over the course of reprogramming, cell culture and passaging7,**1**  Supplementary Tables 1–14
Genes (6): BCOR, EP300, MED12, SLC4A5, TP53, XIRP2

Column: 41588_2022_1147_MOESM4_ESM.xlsx-Table_S8_Insignia_78donors-Unnamed_1; 41588_2022_1147_MOESM4_ESM.xlsx-Table_S11_BCORstatus-Unnamed_1; 41588_2022_1147_MOESM4_ESM.xlsx-Table_S12_ips_subclones_bcormut-Unnamed_1
Caption: derived and mutations that have accumulated over the course of reprogramming, cell culture and passaging7,**1**  Supplementary Tables 1–14
Genes (13): ATM, BLM, BRCA1, BRCA2, ERCC2, ERCC3, ERCC5, PMS2, POLH, SECISBP2, SETX, XPA, XPC

Column: 41588_2022_1147_MOESM4_ESM.xlsx-Table_S10_insignia_coding_muts-Unnamed_7
Caption: derived and mutations that have accumulated over the course of reprogramming, cell culture and passaging7,**1**  Supplementary Tables 1–14
Genes (38): ACVR2A, AFF1, AFF3, AKAP9, ARID2, BCOR, CARS1, CBL, CDX2, DNMT3A, ERCC5, FAM47C, FIP1L1, GPC5, GRIN2A, KIAA1549, KMT2C, KMT2D, LCK, LRIG3, MACC1, MUC4, MYH11, MYH9, MYO5A, PAX5, POLE, POU5F1, PPP2R1A, PTPRD, PTPRK, RPL22, SIRPA, THRAP3, TP53, WNK2, ZFHX3, ZNF429

Column: 41588_2022_1147_MOESM4_ESM.xlsx-Table_S10_insignia_coding_muts-Unnamed_14
Caption: derived and mutations that have accumulated over the course of reprogramming, cell culture and passaging7,**1**  Supplementary Tables 1–14
Genes (9): ATM, ERCC2, ERCC5, PMS2, POLH, SECISBP2, SETX, XPA, XPC
